Paper: PMC11919119
Gene lists read by software from the paper's tables and supplementary files (Rummagene). Names were converted to human gene symbols, whatever the organism studied; row order is not kept.

Column: JONM2024-6614034.nxml-Table_2-Unnamed_0
Genes (7): TFF2, NR3C2, CS, SERPINB1, QPCT, MTR, MB
